Paper: PMC12027300
Gene lists read by software from the paper's tables and supplementary files (Rummagene). Names were converted to human gene symbols, whatever the organism studied; row order is not kept.

Column: ijms-26-03584.nxml-Table_1-Cellular_Proteins
Genes (32): CCL11, CCT5, CTHRC1, CXCR4, DNAJC3, EGFR, ERAP1, ERN1, FBXO45, FN1, H1-2, HSP90AA1, ICAM1, LGALS3, LYAR, MAPK8, MMP13, MMP9, NDRG1, OSM, PKM, PLK3, PRPF8, PRRT2, RUNX1, SOCS1, SOCS3, SPP1, SRSF5, UBD, WNK4, ZDHHC22
